Paper: PMC9122932 (part 15 of 23)
Gene lists read by software from the paper's tables and supplementary files (Rummagene). Names were converted to human gene symbols, whatever the organism studied; row order is not kept.

Column: 41598_2022_12610_MOESM2_ESM.xlsx-Supplementary_Table_S11-Unnamed_129
Caption: of patients in the BKT cohort are shown in Table 1 and Supplementary Table **S1**  Supplementary Tables
Genes (16): HNRNPK, CCL19, CTSH, WNT4, SOD2, TNFAIP3, PIDD1, SGK3, CASP8, NKX3-1, TYRO3, EPHA7, STK4, ATM, SERINC3, PRKN

Column: 41598_2022_12610_MOESM2_ESM.xlsx-Supplementary_Table_S11-Unnamed_130
Caption: of patients in the BKT cohort are shown in Table 1 and Supplementary Table **S1**  Supplementary Tables
Genes (16): TRAF1, STRADB, TXNDC17, NLE1, UBE2V2, CX3CR1, TFAP4, CX3CL1, ERP29, BOK, DNAJA1, NONO, NEFL, PCK1, AKT1, FXN

Column: 41598_2022_12610_MOESM2_ESM.xlsx-Supplementary_Table_S11-Unnamed_131
Caption: of patients in the BKT cohort are shown in Table 1 and Supplementary Table **S1**  Supplementary Tables
Genes (16): HSPA1A, VSIR, SH3RF2, TFDP1, CLDN18, ATP2A1, TRAF2, SRC, SPPL2A, ERCC3, WFS1, RRN3, NF1, MAPK7, MLLT11, PELI3

Column: 41598_2022_12610_MOESM2_ESM.xlsx-Supplementary_Table_S11-Unnamed_132
Caption: of patients in the BKT cohort are shown in Table 1 and Supplementary Table **S1**  Supplementary Tables
Genes (16): F2R, SCG2, TMEM161A, ABL1, MAP2K5, TFDP2, XRCC2, TAF9, YWHAQ, IKBKG, AGR3, NFATC4, HSPA1B, TNFRSF12A, NOD2, OPA1

Column: 41598_2022_12610_MOESM2_ESM.xlsx-Supplementary_Table_S11-Unnamed_133
Caption: of patients in the BKT cohort are shown in Table 1 and Supplementary Table **S1**  Supplementary Tables
Genes (16): TMBIM6, HSPB1, PIAS4, MAP3K12, TGFBR1, DIABLO, COPS5, FYN, RNF34, MADD, AARS1, P4HB, NGF, F3, SLC35F6, IFIH1

Column: 41598_2022_12610_MOESM2_ESM.xlsx-Supplementary_Table_S11-Unnamed_134
Caption: of patients in the BKT cohort are shown in Table 1 and Supplementary Table **S1**  Supplementary Tables
Genes (16): DAB2, PIH1D1, NGFR, ICAM1, TNFSF11, FAP, PAK5, RIPK3, THBS1, TP53, RRM2B, IFI6, NUB1, BTG2, ITM2C, CARD9

Column: 41598_2022_12610_MOESM2_ESM.xlsx-Supplementary_Table_S11-Unnamed_135
Caption: of patients in the BKT cohort are shown in Table 1 and Supplementary Table **S1**  Supplementary Tables
Genes (16): DAD1, NQO2, BAD, SRPX, ALDH1A3, INPP5K, PRKN, MPV17L, PIM2, TIMP3, NANOS3, TPT1, NDNF, AZI2, TRADD, PHIP

Column: 41598_2022_12610_MOESM2_ESM.xlsx-Supplementary_Table_S11-Unnamed_136
Caption: of patients in the BKT cohort are shown in Table 1 and Supplementary Table **S1**  Supplementary Tables
Genes (16): FIS1, NONO, PTEN, DAPK1, SGMS1, FAF1, ZFAND6, NR4A3, TP53, IFNB1, FCGR2B, UBB, CASP8, TNFRSF25, CLEC7A, USP47

Column: 41598_2022_12610_MOESM2_ESM.xlsx-Supplementary_Table_S11-Unnamed_137
Caption: of patients in the BKT cohort are shown in Table 1 and Supplementary Table **S1**  Supplementary Tables
Genes (16): BIRC6, PID1, VDAC2, IGF1, ZNF385A, TP53BP2, TXNDC12, AVP, ITPRIP, RIPK1, AP2B1, NTF3, FGD2, ILRUN, CPEB4, CD160

Column: 41598_2022_12610_MOESM2_ESM.xlsx-Supplementary_Table_S11-Unnamed_138
Caption: of patients in the BKT cohort are shown in Table 1 and Supplementary Table **S1**  Supplementary Tables
Genes (16): TNFSF14, SCRT2, HIGD1A, SLAMF1, PXT1, TP73, FAS, WFS1, DNAJC5, RPS27L, DDB1, RNF31, SH3RF1, NTF4, FAIM, CHGA

Column: 41598_2022_12610_MOESM2_ESM.xlsx-Supplementary_Table_S11-Unnamed_139
Caption: of patients in the BKT cohort are shown in Table 1 and Supplementary Table **S1**  Supplementary Tables
Genes (16): FGD1, NTRK1, TNFSF13, XBP1, BAK1, STRADB, CAPN10, TPD52L1, NDUFA13, GPRASP3, APPL1, SPN, IL1A, MADD, DDX3X, TNFRSF19

Column: 41598_2022_12610_MOESM2_ESM.xlsx-Supplementary_Table_S11-Unnamed_140
Caption: of patients in the BKT cohort are shown in Table 1 and Supplementary Table **S1**  Supplementary Tables
Genes (16): NTRK2, TRAF2, NOC2L, CORO1A, SHISA5, TNFSF12, PTPRC, SELENOS, PHLDA1, SMPD3, DFFA, PTTG1IP, GDF5, BPI, CAV1, IL1B

Column: 41598_2022_12610_MOESM2_ESM.xlsx-Supplementary_Table_S11-Unnamed_141
Caption: of patients in the BKT cohort are shown in Table 1 and Supplementary Table **S1**  Supplementary Tables
Genes (16): NR4A2, PEA15, FASLG, CHEK2, SYK, NLRP1, UBB, PTCRA, FZD9, TNFSF9, SMPD4, GATA1, TRIAP1, PLEKHF1, MAPK7, BAX

Column: 41598_2022_12610_MOESM2_ESM.xlsx-Supplementary_Table_S11-Unnamed_142
Caption: of patients in the BKT cohort are shown in Table 1 and Supplementary Table **S1**  Supplementary Tables
Genes (16): PAK3, ERBIN, TFAP2D, RAF1, CARD8, HYAL2, MAP2K5, DHCR24, GSKIP, IL7, TNFRSF14, THBS1, ATAD5, YWHAB, GATA4, CHM

Column: 41598_2022_12610_MOESM2_ESM.xlsx-Supplementary_Table_S11-Unnamed_143
Caption: of patients in the BKT cohort are shown in Table 1 and Supplementary Table **S1**  Supplementary Tables
Genes (16): ING2, PIAS4, NQO1, PRKN, TSPO, AKAP13, TNFRSF6B, ANKRD2, MAPK1, BCL2, KDM2B, ATF6, ASAH2, TRADD, ELL3, YWHAE

Column: 41598_2022_12610_MOESM2_ESM.xlsx-Supplementary_Table_S11-Unnamed_144
Caption: of patients in the BKT cohort are shown in Table 1 and Supplementary Table **S1**  Supplementary Tables
Genes (16): DDX20, RIPK1, BCL2A1, YWHAG, FIS1, BCL2L12, INHBA, NRP1, TNFRSF18, DLX1, TLR1, SIRT2, PSEN1, MAPK3, FAM162A, TAF9B

Column: 41598_2022_12610_MOESM2_ESM.xlsx-Supplementary_Table_S11-Unnamed_145
Caption: of patients in the BKT cohort are shown in Table 1 and Supplementary Table **S1**  Supplementary Tables
Genes (16): PDCD10, DKK1, TNFSF12, NUPR1, RELA, PIGT, INHBB, MEIS3, NME5, SYNGAP1, TLR2, TNFRSF11A, DNMT1, YWHAH, MAP2K7, PDK1

Column: 41598_2022_12610_MOESM2_ESM.xlsx-Supplementary_Table_S11-Unnamed_146
Caption: of patients in the BKT cohort are shown in Table 1 and Supplementary Table **S1**  Supplementary Tables
Genes (16): PDK2, PSMA1, TNFSF10, YWHAZ, RRP1B, EGLN2, AATF, RET, ACKR3, INS, PDPK1, ALKBH1, TLR3, SPHK1, SPOP, DPEP1

Column: 41598_2022_12610_MOESM2_ESM.xlsx-Supplementary_Table_S11-Unnamed_147
Caption: of patients in the BKT cohort are shown in Table 1 and Supplementary Table **S1**  Supplementary Tables
Genes (16): DRD2, NCK2, BCL2L1, TLR4, FADD, ZNF205, EGLN3, ZPR1, FOXO1, SIX4, PDX1, TAX1BP1, GDNF, PAK5, PSMA2, STYXL1

Column: 41598_2022_12610_MOESM2_ESM.xlsx-Supplementary_Table_S11-Unnamed_148
Caption: of patients in the BKT cohort are shown in Table 1 and Supplementary Table **S1**  Supplementary Tables
Genes (15): PSMD10, BEX3, WWOX, TRIM35, DRD3, TNFRSF10B, PLEKHF1, SYVN1, BCL2L2, TNFAIP3, PIK3CA, CPNE1, ITGA6, PSMA3, CRLF1

Column: 41598_2022_12610_MOESM2_ESM.xlsx-Supplementary_Table_S11-Unnamed_149
Caption: of patients in the BKT cohort are shown in Table 1 and Supplementary Table **S1**  Supplementary Tables
Genes (16): FBH1, TSC22D3, FOXO3, PIK3R1, PRR7, CHP1, PIN1, NOX1, RPS6KB1, PSMA4, PTGS2, TNFRSF10A, FOXQ1, TWIST1, H2BC11, AR

Column: 41598_2022_12610_MOESM2_ESM.xlsx-Supplementary_Table_S11-Unnamed_150
Caption: of patients in the BKT cohort are shown in Table 1 and Supplementary Table **S1**  Supplementary Tables
Genes (16): YBX3, PLAGL2, CCR2, KIF14, DUSP1, PITX3, NRP1, ITM2C, CDK19, PSMA5, SORT1, ITGAV, TNFSF18, BIRC6, BBC3, PARK7

Column: 41598_2022_12610_MOESM2_ESM.xlsx-Supplementary_Table_S11-Unnamed_151
Caption: of patients in the BKT cohort are shown in Table 1 and Supplementary Table **S1**  Supplementary Tables
Genes (15): TYROBP, CIDEB, SH3RF1, MAP3K14, BID, EDN1, PSMA6, DDX42, CFLAR, GRAMD4, PLAUR, JAK2, CASP2, POLB, CAV1

Column: 41598_2022_12610_MOESM2_ESM.xlsx-Supplementary_Table_S11-Unnamed_152
Caption: of patients in the BKT cohort are shown in Table 1 and Supplementary Table **S1**  Supplementary Tables
Genes (15): PTPN1, PRELID1, CX3CL1, ARHGEF9, PHB2, PLA2G6, BCL10, RETREG1, PSMA7, PMAIP1, INCA1, OTULIN, WNT5A, EDNRB, PRKRA

Column: 41598_2022_12610_MOESM2_ESM.xlsx-Supplementary_Table_S11-Unnamed_153
Caption: of patients in the BKT cohort are shown in Table 1 and Supplementary Table **S1**  Supplementary Tables
Genes (15): MOAP1, CCAR2, PML, NOL3, ADIPOQ, GFRAL, HIGD2A, USP53, MCF2L, ZFP36, BECN1, GCLC, CHRNA7, PSMB1, SPOP

Column: 41598_2022_12610_MOESM2_ESM.xlsx-Supplementary_Table_S11-Unnamed_154
Caption: of patients in the BKT cohort are shown in Table 1 and Supplementary Table **S1**  Supplementary Tables
Genes (15): AGO4, GCLM, IL20RA, FZD5, ARHGEF12, ACVR1, LCK, CD27, PSMB2, BAX, SRPX, NLRP3, URI1, TMBIM1, POU4F1

Column: 41598_2022_12610_MOESM2_ESM.xlsx-Supplementary_Table_S11-Unnamed_155
Caption: of patients in the BKT cohort are shown in Table 1 and Supplementary Table **S1**  Supplementary Tables
Genes (15): HTRA2, LGALS3, POU4F3, TNFRSF8, ZC3H12A, SEPTIN4, VNN1, SFRP1, EFNA1, CASP8, CARD16, ARHGEF2, QARS1, PSMB3, PPP1R13B

Column: 41598_2022_12610_MOESM2_ESM.xlsx-Supplementary_Table_S11-Unnamed_156
Caption: of patients in the BKT cohort are shown in Table 1 and Supplementary Table **S1**  Supplementary Tables
Genes (15): TNFSF8, SFRP2, RAF1, LGALS9, FRMD8, POLB, ARHGEF18, EGFR, RB1CC1, GNAI2, RNF157, PSMB4, OXR1, NOL3, TRAF7

Column: 41598_2022_12610_MOESM2_ESM.xlsx-Supplementary_Table_S11-Unnamed_157
Caption: of patients in the BKT cohort are shown in Table 1 and Supplementary Table **S1**  Supplementary Tables
Genes (14): SIAH2, LMNA, NCSTN, GNAI3, DNAJC10, FBXW7, BMF, SPPL2B, HAVCR2, PNMA5, ING5, AIM2, EGR3, RB1

Column: 41598_2022_12610_MOESM2_ESM.xlsx-Supplementary_Table_S11-Unnamed_158
Caption: of patients in the BKT cohort are shown in Table 1 and Supplementary Table **S1**  Supplementary Tables
Genes (14): PSMF1, CHCHD10, DEPTOR, CIDEA, EIF4G1, SFN, CREB3L1, RIPK1, COA8, PPT1, SIRT1, DDIT4, PSMB5, BCL2

Column: 41598_2022_12610_MOESM2_ESM.xlsx-Supplementary_Table_S11-Unnamed_159
Caption: of patients in the BKT cohort are shown in Table 1 and Supplementary Table **S1**  Supplementary Tables
Genes (14): PSMB6, SKIL, ITGB3BP, BAG4, SLC30A10, AIF1, ARHGEF2, RIPK2, NCK2, RNF186, LTBR, RELA, BLOC1S2, PTPMT1

Column: 41598_2022_12610_MOESM2_ESM.xlsx-Supplementary_Table_S11-Unnamed_160
Caption: of patients in the BKT cohort are shown in Table 1 and Supplementary Table **S1**  Supplementary Tables
Genes (13): OMA1, POU4F1, CD40, FBH1, AMBRA1, BCL2L1, PSMB7, FADD, TMEM102, BMP4, NHERF1, PDE12, RYBP

Column: 41598_2022_12610_MOESM2_ESM.xlsx-Supplementary_Table_S11-Unnamed_161
Caption: of patients in the BKT cohort are shown in Table 1 and Supplementary Table **S1**  Supplementary Tables
Genes (13): GPER1, CAV1, CTTN, BCL10, SCRIB, AXL, ALPK2, POU4F2, CD40LG, PSMB8, BMP5, EIF2AK3, BCL2L2

Column: 41598_2022_12610_MOESM2_ESM.xlsx-Supplementary_Table_S11-Unnamed_162
Caption: of patients in the BKT cohort are shown in Table 1 and Supplementary Table **S1**  Supplementary Tables
Genes (13): RPS6KB1, CD70, FOS, EN1, CD2, MKNK2, MAPK8IP1, ADCYAP1, BMPR1B, PRKRA, PRKCG, RRN3, PSMB9

Column: 41598_2022_12610_MOESM2_ESM.xlsx-Supplementary_Table_S11-Unnamed_163
Caption: of patients in the BKT cohort are shown in Table 1 and Supplementary Table **S1**  Supplementary Tables
Genes (13): ZNF346, BDKRB2, GPX1, ARHGEF2, TP63, ST18, CLNK, TMEM161A, EN2, SNAI2, PSMB10, PRKCI, BAG5

Column: 41598_2022_12610_MOESM2_ESM.xlsx-Supplementary_Table_S11-Unnamed_164
Caption: of patients in the BKT cohort are shown in Table 1 and Supplementary Table **S1**  Supplementary Tables
Genes (13): CASP14, MAPKAPK2, PRNP, TMEM14A, ENO1, BDNF, CD44, AGAP2, USP47, PSMC1, BOK, BECN1, SPATA2

Column: 41598_2022_12610_MOESM2_ESM.xlsx-Supplementary_Table_S11-Unnamed_165
Caption: of patients in the BKT cohort are shown in Table 1 and Supplementary Table **S1**  Supplementary Tables
Genes (13): PEA15, HEBP2, LGMN, HIPK2, PSMC2, HERPUD1, BID, FBXW7, SP100, CD14, DIPK2A, ADCYAP1R1, PSMD6

Column: 41598_2022_12610_MOESM2_ESM.xlsx-Supplementary_Table_S11-Unnamed_166
Caption: of patients in the BKT cohort are shown in Table 1 and Supplementary Table **S1**  Supplementary Tables
Genes (13): SRC, CLN8, TWIST2, HYAL2, DIABLO, TNFSF15, GRINA, PRKCD, CX3CL1, PSMC3, ADIPOQ, PHLDA3, CD74

Column: 41598_2022_12610_MOESM2_ESM.xlsx-Supplementary_Table_S11-Unnamed_167
Caption: of patients in the BKT cohort are shown in Table 1 and Supplementary Table **S1**  Supplementary Tables
Genes (13): RFFL, PYCARD, SELENOS, EPO, NR1H4, BCLAF1, RIPK1, CD86, BRCA1, CXCL12, PSEN1, PSMC4, BACE1

Column: 41598_2022_12610_MOESM2_ESM.xlsx-Supplementary_Table_S11-Unnamed_168
Caption: of patients in the BKT cohort are shown in Table 1 and Supplementary Table **S1**  Supplementary Tables
Genes (11): TNFRSF8, CLU, STK3, SLC25A5, BARHL1, ERBB3, FIGNL1, PRKDC, PSMC5, CRADD, BCL2L13

Column: 41598_2022_12610_MOESM2_ESM.xlsx-Supplementary_Table_S11-Unnamed_169
Caption: of patients in the BKT cohort are shown in Table 1 and Supplementary Table **S1**  Supplementary Tables
Genes (11): TMBIM1, MTCH1, CD33, CLN3, HRK, PTPRZ1, STK4, PDIA3, PSMC6, MAPK7, AKT1

Column: 41598_2022_12610_MOESM2_ESM.xlsx-Supplementary_Table_S11-Unnamed_170
Caption: of patients in the BKT cohort are shown in Table 1 and Supplementary Table **S1**  Supplementary Tables
Genes (12): PRODH, PSMD1, IL27RA, SFRP2, TNFSF12, LRRK2, SMAD3, MTCH2, GSK3A, EYA4, STX4, BAX

Column: 41598_2022_12610_MOESM2_ESM.xlsx-Supplementary_Table_S11-Unnamed_171
Caption: of patients in the BKT cohort are shown in Table 1 and Supplementary Table **S1**  Supplementary Tables
Genes (12): DIABLO, TCF7L2, PSMD2, GSK3B, TNFSF10, ARRB2, SIAH2, CD34, ERCC5, FGD4, ALOX12, SNX6

Column: 41598_2022_12610_MOESM2_ESM.xlsx-Supplementary_Table_S11-Unnamed_172
Caption: of patients in the BKT cohort are shown in Table 1 and Supplementary Table **S1**  Supplementary Tables
Genes (12): MARCHF7, FADD, AKT2, RXFP2, PSMD3, ACKR3, MTOR, RAPSN, GSN, CD36, PRDX2, MAGEA3

Column: 41598_2022_12610_MOESM2_ESM.xlsx-Supplementary_Table_S11-Unnamed_173
Caption: of patients in the BKT cohort are shown in Table 1 and Supplementary Table **S1**  Supplementary Tables
Genes (12): AKAP12, GSTP1, CCR5, RASA1, BCL10, BAD, PINK1, MECOM, FRZB, MAL, PSMD4, TERT

Column: 41598_2022_12610_MOESM2_ESM.xlsx-Supplementary_Table_S11-Unnamed_174
Caption: of patients in the BKT cohort are shown in Table 1 and Supplementary Table **S1**  Supplementary Tables
Genes (12): BMP4, CCR7, TGFB1, PTGS2, RB1, EVI2B, ABL1, HIP1R, CD47, MAZ, PSMD5, MSH6

Column: 41598_2022_12610_MOESM2_ESM.xlsx-Supplementary_Table_S11-Unnamed_175
Caption: of patients in the BKT cohort are shown in Table 1 and Supplementary Table **S1**  Supplementary Tables
Genes (12): FYN, FNIP2, SENP1, ALB, DCUN1D3, PSMD7, BMP5, BCL2, TGFB2, BMF, NR1H4, MCL1

Column: 41598_2022_12610_MOESM2_ESM.xlsx-Supplementary_Table_S11-Unnamed_176
Caption: of patients in the BKT cohort are shown in Table 1 and Supplementary Table **S1**  Supplementary Tables
Genes (10): USP28, TMEM219, BCL2L1, EYA1, TFPT, PSMD8, SNAI2, PDCD5, TGFBR1, MDM2

Column: 41598_2022_12610_MOESM2_ESM.xlsx-Supplementary_Table_S11-Unnamed_177
Caption: of patients in the BKT cohort are shown in Table 1 and Supplementary Table **S1**  Supplementary Tables
Genes (11): ROCK1, PTPN1, SNAI1, TIPE1, PCSK9, THBS1, NHERF1, EYA2, CDIP1, PSMD9, MIF

Column: 41598_2022_12610_MOESM2_ESM.xlsx-Supplementary_Table_S11-Unnamed_178
Caption: of patients in the BKT cohort are shown in Table 1 and Supplementary Table **S1**  Supplementary Tables
Genes (11): PSMD10, BDNF, TIMP3, MMP9, SOD2, ATP5IF1, UBQLN1, PLK3, NGEF, EYA3, PTPN2

Column: 41598_2022_12610_MOESM2_ESM.xlsx-Supplementary_Table_S11-Unnamed_179
Caption: of patients in the BKT cohort are shown in Table 1 and Supplementary Table **S1**  Supplementary Tables
Genes (11): GZMH, MNT, SPDEF, MAGED1, SCN2A, HSPB6, PSMD11, F2R, TRIB3, TLR3, BOK

Column: 41598_2022_12610_MOESM2_ESM.xlsx-Supplementary_Table_S11-Unnamed_180
Caption: of patients in the BKT cohort are shown in Table 1 and Supplementary Table **S1**  Supplementary Tables
Genes (11): ERO1A, TNFAIP8, MSX1, BAK1, PLK5, TNF, ST18, PSMD12, FABP1, SRC, CCL2

Column: 41598_2022_12610_MOESM2_ESM.xlsx-Supplementary_Table_S11-Unnamed_181
Caption: of patients in the BKT cohort are shown in Table 1 and Supplementary Table **S1**  Supplementary Tables
Genes (11): GZMB, BRCA1, BCLAF1, MUC1, CCL3, PSMD13, PTK2B, BRMS1, CNR1, TNFAIP3, CCAR2

Column: 41598_2022_12610_MOESM2_ESM.xlsx-Supplementary_Table_S11-Unnamed_182
Caption: of patients in the BKT cohort are shown in Table 1 and Supplementary Table **S1**  Supplementary Tables
Genes (10): UNC5B, GAPDH, HTT, BAX, PSME1, TAF9, CNTF, ATF3, TNFRSF1A, BID

Column: 41598_2022_12610_MOESM2_ESM.xlsx-Supplementary_Table_S11-Unnamed_183
Caption: of patients in the BKT cohort are shown in Table 1 and Supplementary Table **S1**  Supplementary Tables
Genes (10): CNTFR, RTKN2, SELENOK, CX3CL1, NCK1, CLIP3, HDAC1, TNFRSF1B, TCF7L2, PSME2

Column: 41598_2022_12610_MOESM2_ESM.xlsx-Supplementary_Table_S11-Unnamed_184
Caption: of patients in the BKT cohort are shown in Table 1 and Supplementary Table **S1**  Supplementary Tables
Genes (9): NDUFS3, COL2A1, ARHGEF26, DDIAS, PRDX2, RAD9A, HGF, TRAF1, MAP2K4

Column: 41598_2022_12610_MOESM2_ESM.xlsx-Supplementary_Table_S11-Unnamed_185
Caption: of patients in the BKT cohort are shown in Table 1 and Supplementary Table **S1**  Supplementary Tables
Genes (10): ARHGEF19, ANXA6, FCER1G, SET, TCTN3, TRAF2, NF1, TMBIM6, PTGS2, BCL2

Column: 41598_2022_12610_MOESM2_ESM.xlsx-Supplementary_Table_S11-Unnamed_186
Caption: of patients in the BKT cohort are shown in Table 1 and Supplementary Table **S1**  Supplementary Tables
Genes (10): FGA, TIAM2, WDR35, HIC1, SCG2, VSTM2L, BCL2A1, NFATC4, ITSN1, TERT

Column: 41598_2022_12610_MOESM2_ESM.xlsx-Supplementary_Table_S11-Unnamed_187
Caption: of patients in the BKT cohort are shown in Table 1 and Supplementary Table **S1**  Supplementary Tables
Genes (10): HIF1A, PTPN2, COL4A3, FGB, SIAH1, RNF34, FAM162A, NFE2L2, TGFBR1, BCL2L1

Column: 41598_2022_12610_MOESM2_ESM.xlsx-Supplementary_Table_S11-Unnamed_188
Caption: of patients in the BKT cohort are shown in Table 1 and Supplementary Table **S1**  Supplementary Tables
Genes (10): HAMP, BCL2L2, SGPP1, HIP1, NUPR1, NMNAT1, THBS1, CHMP4B, NKX3-1, FGF2

Column: 41598_2022_12610_MOESM2_ESM.xlsx-Supplementary_Table_S11-Unnamed_189
Caption: of patients in the BKT cohort are shown in Table 1 and Supplementary Table **S1**  Supplementary Tables
Genes (10): TNF, SIX1, UBE2K, ACVR1C, NMT1, LATS2, HMHB1, ITM2C, FGF4, BCL3

Column: 41598_2022_12610_MOESM2_ESM.xlsx-Supplementary_Table_S11-Unnamed_190
Caption: of patients in the BKT cohort are shown in Table 1 and Supplementary Table **S1**  Supplementary Tables
Genes (10): HINT1, FGF8, EDA2R, TNFAIP3, CASP2, CXCL16, NONO, B4GALT1, PINK1, OSR1

Column: 41598_2022_12610_MOESM2_ESM.xlsx-Supplementary_Table_S11-Unnamed_191
Caption: of patients in the BKT cohort are shown in Table 1 and Supplementary Table **S1**  Supplementary Tables
Genes (10): CACTIN, HMGB2, FGF10, RPL11, TPT1, SNCB, COMP, CASP3, NOS3, BEX3

Column: 41598_2022_12610_MOESM2_ESM.xlsx-Supplementary_Table_S11-Unnamed_192
Caption: of patients in the BKT cohort are shown in Table 1 and Supplementary Table **S1**  Supplementary Tables
Genes (10): SRPX, RELA, HMOX1, NR4A2, TRAF2, CD200R1, RPL26, FGFR2, SNCA, NOX1

Column: 41598_2022_12610_MOESM2_ESM.xlsx-Supplementary_Table_S11-Unnamed_193
Caption: of patients in the BKT cohort are shown in Table 1 and Supplementary Table **S1**  Supplementary Tables
Genes (10): VDAC2, BNIP3, CASP8, APAF1, ANKRD1, ADM, OPA1, FGG, EDA2R, RPS3

Column: 41598_2022_12610_MOESM2_ESM.xlsx-Supplementary_Table_S11-Unnamed_194
Caption: of patients in the BKT cohort are shown in Table 1 and Supplementary Table **S1**  Supplementary Tables
Genes (10): BBC3, P4HB, CASP9, RPS7, IL31RA, SOD1, FHL2, HNRNPK, WFS1, TNFRSF17

Column: 41598_2022_12610_MOESM2_ESM.xlsx-Supplementary_Table_S11-Unnamed_195
Caption: of patients in the BKT cohort are shown in Table 1 and Supplementary Table **S1**  Supplementary Tables
Genes (10): DKKL1, XBP1, HRAS, RRM2B, SOD2, ATF5, ITPRIP, BDKRB2, JMY, RORA

Column: 41598_2022_12610_MOESM2_ESM.xlsx-Supplementary_Table_S11-Unnamed_196
Caption: of patients in the BKT cohort are shown in Table 1 and Supplementary Table **S1**  Supplementary Tables
Genes (10): S100A8, G0S2, BOK, ADORA1, RPS3, DNAJA1, SCRT2, ADNP2, PTTG1IP, CIDEB

Column: 41598_2022_12610_MOESM2_ESM.xlsx-Supplementary_Table_S11-Unnamed_197
Caption: of patients in the BKT cohort are shown in Table 1 and Supplementary Table **S1**  Supplementary Tables
Genes (10): ADORA2A, SRPK2, PCGF2, S100A9, MADD, RPS6KB1, KIFAP3, SERPINE1, PRELID1, HSPA1A

Column: 41598_2022_12610_MOESM2_ESM.xlsx-Supplementary_Table_S11-Unnamed_198
Caption: of patients in the BKT cohort are shown in Table 1 and Supplementary Table **S1**  Supplementary Tables
Genes (10): HSPA1B, PAK2, NCOA7, SCN2A, ARHGEF16, DKK1, SCG2, CCL1, STAR, CAV1

Column: 41598_2022_12610_MOESM2_ESM.xlsx-Supplementary_Table_S11-Unnamed_199
Caption: of patients in the BKT cohort are shown in Table 1 and Supplementary Table **S1**  Supplementary Tables
Genes (10): PRKN, HSPB1, CCL2, BID, PACRG, STXBP1, PDCD4, TRIM32, CAAP1, PEA15

Column: 41598_2022_12610_MOESM2_ESM.xlsx-Supplementary_Table_S11-Unnamed_200
Caption: of patients in the BKT cohort are shown in Table 1 and Supplementary Table **S1**  Supplementary Tables
Genes (10): BIN1, ATAD5, CCL3, FOXC1, HYAL2, TERT, ICAM1, FIS1, CLDN7, CXCL12

Column: 41598_2022_12610_MOESM2_ESM.xlsx-Supplementary_Table_S11-Unnamed_201
Caption: of patients in the BKT cohort are shown in Table 1 and Supplementary Table **S1**  Supplementary Tables
Genes (10): RNF34, TRADD, TFAP2A, FIGNL1, NKX2-6, PAM16, CCL3L1, FOXE3, HTRA2, IFI16

Column: 41598_2022_12610_MOESM2_ESM.xlsx-Supplementary_Table_S11-Unnamed_202
Caption: of patients in the BKT cohort are shown in Table 1 and Supplementary Table **S1**  Supplementary Tables
Genes (10): RNF183, IFI27, TFAP2B, SFN, RIPK1, ELL3, TXNDC12, PERP, CCL4, FAIM2

Column: 41598_2022_12610_MOESM2_ESM.xlsx-Supplementary_Table_S11-Unnamed_203
Caption: of patients in the BKT cohort are shown in Table 1 and Supplementary Table **S1**  Supplementary Tables
Genes (10): CCL5, FZD9, NACC2, KDM1A, NANOS3, GPLD1, MOAP1, CRADD, TGFB2, NDUFA13

Column: 41598_2022_12610_MOESM2_ESM.xlsx-Supplementary_Table_S11-Unnamed_204
Caption: of patients in the BKT cohort are shown in Table 1 and Supplementary Table **S1**  Supplementary Tables
Genes (10): BCL2L12, TGFB3, PIP5KL1, IFNB1, FOXC2, TNFSF12, CCL7, GPER1, SFPQ, TNFRSF12A

Column: 41598_2022_12610_MOESM2_ESM.xlsx-Supplementary_Table_S11-Unnamed_205
Caption: of patients in the BKT cohort are shown in Table 1 and Supplementary Table **S1**  Supplementary Tables
Genes (10): THRB, CREB1, NME5, SETX, TNFSF10, C3orf38, IFNG, TRIAP1, CCL8, SFRP2

Column: 41598_2022_12610_MOESM2_ESM.xlsx-Supplementary_Table_S11-Unnamed_206
Caption: of patients in the BKT cohort are shown in Table 1 and Supplementary Table **S1**  Supplementary Tables
Genes (10): TNF, ZC3HC1, IGF1, FADD, NLRP2B, SIAH1, ATF2, CCL11, CASP8, FOXO1

Column: 41598_2022_12610_MOESM2_ESM.xlsx-Supplementary_Table_S11-Unnamed_207
Caption: of patients in the BKT cohort are shown in Table 1 and Supplementary Table **S1**  Supplementary Tables
Genes (10): CCL13, ERC1, SYVN1, PIAS4, CREBBP, TICAM2, GRN, AEN, TNFRSF10C, TP53

Column: 41598_2022_12610_MOESM2_ESM.xlsx-Supplementary_Table_S11-Unnamed_208
Caption: of patients in the BKT cohort are shown in Table 1 and Supplementary Table **S1**  Supplementary Tables
Genes (10): AKR1B1, TNFRSF10B, C5AR1, CRH, TAF9B, MARCHF7, CCL14, FAS, GRIK2, YBX3

Column: 41598_2022_12610_MOESM2_ESM.xlsx-Supplementary_Table_S11-Unnamed_209
Caption: of patients in the BKT cohort are shown in Table 1 and Supplementary Table **S1**  Supplementary Tables
Genes (10): TNFRSF10A, IL1A, CCL15, RGCC, ANKLE2, CRYAA, TYRO3, STYXL1, ITPRIP, SKIL

Column: 41598_2022_12610_MOESM2_ESM.xlsx-Supplementary_Table_S11-Unnamed_210
Caption: of patients in the BKT cohort are shown in Table 1 and Supplementary Table **S1**  Supplementary Tables
Genes (10): WWOX, NRP1, SCRT2, CCL16, CRYAB, IL1B, TYROBP, ABR, PINK1, FLNA

Column: 41598_2022_12610_MOESM2_ESM.xlsx-Supplementary_Table_S11-Unnamed_211
Caption: of patients in the BKT cohort are shown in Table 1 and Supplementary Table **S1**  Supplementary Tables
Genes (10): ARL6IP1, UBE2V2, CRYBA1, GRIK5, SNAI2, CCL17, CFLAR, PF4, IL2, PEA15

Column: 41598_2022_12610_MOESM2_ESM.xlsx-Supplementary_Table_S11-Unnamed_212
Caption: of patients in the BKT cohort are shown in Table 1 and Supplementary Table **S1**  Supplementary Tables
Genes (10): FLT3LG, BCL10, SNAI1, FASLG, TRADD, WFS1, PARP1, CCL18, GRIN1, PLAGL2

Column: 41598_2022_12610_MOESM2_ESM.xlsx-Supplementary_Table_S11-Unnamed_213
Caption: of patients in the BKT cohort are shown in Table 1 and Supplementary Table **S1**  Supplementary Tables
Genes (10): BNIP3, CCL19, CSF1, FLT4, PLAUR, URI1, GRIN2A, NOL3, XRCC2, IL6R

Column: 41598_2022_12610_MOESM2_ESM.xlsx-Supplementary_Table_S11-Unnamed_214
Caption: of patients in the BKT cohort are shown in Table 1 and Supplementary Table **S1**  Supplementary Tables
Genes (10): CSF1R, SOD1, MAP3K12, RIPK1, ACVR1, CCL20, UFL1, PMAIP1, IL7, GRIN2B

Column: 41598_2022_12610_MOESM2_ESM.xlsx-Supplementary_Table_S11-Unnamed_215
Caption: of patients in the BKT cohort are shown in Table 1 and Supplementary Table **S1**  Supplementary Tables
Genes (10): CCL21, PYCARD, BTG2, CSF2, IL12A, TNFSF10, SOD2, IL33, ADNP, PML

Column: 41598_2022_12610_MOESM2_ESM.xlsx-Supplementary_Table_S11-Unnamed_216
Caption: of patients in the BKT cohort are shown in Table 1 and Supplementary Table **S1**  Supplementary Tables
Genes (10): ATP13A2, IL20RA, CCL22, CSF3, ING2, FADD, SAP30BP, NDNF, BOK, ACVR1B

Column: 41598_2022_12610_MOESM2_ESM.xlsx-Supplementary_Table_S11-Unnamed_217
Caption: of patients in the BKT cohort are shown in Table 1 and Supplementary Table **S1**  Supplementary Tables
Genes (10): TNFRSF10B, SRC, LGALS13, CCL23, INHBA, SIRT5, CSNK2A1, ARHGEF2, NR4A3, SEPTIN4

Column: 41598_2022_12610_MOESM2_ESM.xlsx-Supplementary_Table_S11-Unnamed_218
Caption: of patients in the BKT cohort are shown in Table 1 and Supplementary Table **S1**  Supplementary Tables
Genes (10): CD274, CPEB4, SIRT4, BRCA1, TNFRSF10A, DEDD, WNT4, CCL24, INHBB, CSNK2A2

Column: 41598_2022_12610_MOESM2_ESM.xlsx-Supplementary_Table_S11-Unnamed_219
Caption: of patients in the BKT cohort are shown in Table 1 and Supplementary Table **S1**  Supplementary Tables
Genes (10): BRCA2, INS, DNAJC5, PDIA3, TMC8, NRP1, CD27, SIRT1, NLE1, CCL25

Column: 41598_2022_12610_MOESM2_ESM.xlsx-Supplementary_Table_S11-Unnamed_220
Caption: of patients in the BKT cohort are shown in Table 1 and Supplementary Table **S1**  Supplementary Tables
Genes (10): XCL1, RRN3, ZNF420, ZFPM2, BAG3, GSK3A, STK11, CFLAR, GPRASP3, PDX1

Column: 41598_2022_12610_MOESM2_ESM.xlsx-Supplementary_Table_S11-Unnamed_221
Caption: of patients in the BKT cohort are shown in Table 1 and Supplementary Table **S1**  Supplementary Tables
Genes (10): LGALS16, TAF9, CX3CL1, GDF5, HEY2, CD70, TMEM161A, GSK3B, ITGA6, VNN1

Column: 41598_2022_12610_MOESM2_ESM.xlsx-Supplementary_Table_S11-Unnamed_222
Caption: of patients in the BKT cohort are shown in Table 1 and Supplementary Table **S1**  Supplementary Tables
Genes (10): NKX2-5, DELE1, AR, CLCF1, NOL3, FZD9, GSN, SELE, TMBIM6, SLC35F6

Column: 41598_2022_12610_MOESM2_ESM.xlsx-Supplementary_Table_S11-Unnamed_223
Caption: of patients in the BKT cohort are shown in Table 1 and Supplementary Table **S1**  Supplementary Tables
Genes (10): SENP1, CASP2, TNF, ACVR1, PPP1CA, SFRP1, RB1CC1, PM20D1, ITGAM, NNT

Column: 41598_2022_12610_MOESM2_ESM.xlsx-Supplementary_Table_S11-Unnamed_224
Caption: of patients in the BKT cohort are shown in Table 1 and Supplementary Table **S1**  Supplementary Tables
Genes (10): CASP8AP2, ITGAV, CASP3, YTHDC2, TFPT, CCN2, PRAME, CREB3L1, PIH1D1, TNFRSF1A

Column: 41598_2022_12610_MOESM2_ESM.xlsx-Supplementary_Table_S11-Unnamed_225
Caption: of patients in the BKT cohort are shown in Table 1 and Supplementary Table **S1**  Supplementary Tables
Genes (9): TFAP2D, ITPR1, CTH, PHIP, PNMA3, TNFRSF1B, ARHGEF2, SLC2A4, MAPK8IP2

Column: 41598_2022_12610_MOESM2_ESM.xlsx-Supplementary_Table_S11-Unnamed_226
Caption: of patients in the BKT cohort are shown in Table 1 and Supplementary Table **S1**  Supplementary Tables
Genes (9): TP53, OSGIN1, BRCA1, JAK2, DDAH2, CTLA4, NOG, USP47, CASP9
